Paper: PMC8931997
Gene lists read by software from the paper's tables and supplementary files (Rummagene). Names were converted to human gene symbols, whatever the organism studied; row order is not kept.

Column: fgene-13-823905.nxml--Aberrantly_methylated_gene
Caption: al., 2015; Yan et al., 2021; Yu et al., 2012; Zhang et al., 2014 (**Table 2**)  Aberrantly methylated genes as prognostic biomarkers in GC patientsAPCE-cadherinSFRP2THBS1UCHL1LINE-1RASSF1ASOX17RNF-180SPG20PBX3CDH1
Genes (9): APC CDH1 PBX3 RASSF1 SFRP2 SOX17 SPART THBS1 UCHL1
